Source: Rummagene, which extracts columns of genes from supplementary tables. Genes are given as human symbols even where the study used another organism, and not in the table's order.

Genes (5): KRT39, KRT9, KRT27, KRT25, KRT10
Column: 42003_2025_Article_9008.nxml-Table_1-Unnamed_6

Paper: PMC12627497
